Gene lists read by software from the paper's tables and supplementary files (Rummagene). Names were converted to human gene symbols, whatever the organism studied; row order is not kept.

Genes (5): HSP90AA1, NOP56, TSR1, UBC, WDR46
Column: KBIE_13_2048772.nxml--Gene; KBIE_13_2048772.nxml--Gene_symbol
Caption: genes among the Pfeiffer group, Pfeiffer/ADM group, and Pfeiffer/ADM Paclitaxel-treated group is displayed in **Table 7**  Relative mRNA expression levels of hub genes among Pfeiffer group, Pfeiffer/ADM group, and Pfeiffer/ADM Paclitaxel-treated groupPfeiffer groupUBCTSR1WDR46HSP90AA1NOP56

Genes (9): HSP90AA1, NOP56, POLR1A, POLR2A, POLR2K, RPS5, TBL3, TSR1, WDR46
Column: KBIE_13_2048772.nxml--Category

Genes (10): DDX54, DDX55, FTSJ3, GRWD1, NOC2L, NOP2, NOP56, RRP12, TSR1, UBC
Column: KBIE_13_2048772.nxml--Rank_methods_in_CytoHubba

Genes (10): FTSJ3, HSP90AA1, MCC, NOP56, POLR2K, RPS13, RPS5, TBL3, TSR1, WDR46
Column: KBIE_13_2048772.nxml--Unnamed_2

Genes (10): DDX55, FTSJ3, HEATR1, NOL6, NOP2, NOP56, TSR1, UBC, WDR46, WDR75
Column: KBIE_13_2048772.nxml--Unnamed_3

Genes (10): ACTB, CCT5, CCT7, GAPDH, HSP90AA1, HSP90AB1, POLR2A, POLR2K, TBL3, VCP
Column: KBIE_13_2048772.nxml--Unnamed_4

Genes (10): ACTB, CCT5, EGFR, GAPDH, HSP90AA1, HSP90AB1, HSP90B1, IRF4, POLR2A, UBC
Column: KBIE_13_2048772.nxml--Unnamed_5

Paper: PMC8973673
